Paper: PMC9631713
Gene lists read by software from the paper's tables and supplementary files (Rummagene). Names were converted to human gene symbols, whatever the organism studied; row order is not kept.

Column: advancesADV2022008355-suppl2.xlsx-S3-Unnamed_1
Caption: Click here for additional data file
Genes (365): TCF3, CHD1, NCSTN, TET2, RAPGEF1, EPHA3, H1-4, SGK1, NSUN2, SMC1A, CEP112, EPHA5, ABL2, CREBBP, KLHL14, ATM, CDC50A, VPS13A, CD70, PRKCB, HRAS, NOTCH2, KLF2, SMARCA2, RFX7, CDH1, SYPL1, CDH23, BCR, PRKDC, MYC, DCHS1, LMO2, HLA-B, H3C2, BCL7A, LRRN3, MALT1, PIK3CG, AURKB, RESF1, P2RY8, ALK, MET, HDAC7, ZMYM3, RAF1, CTCF, SLC38A8, BCL11A, ERBB3, CCND2, ERBB4, MUC4, TET1, SMARCB1, XRCC6, MYCN, H2BC12, DST, AUTS2, PTPN2, CELSR2, NSD2, CCND1, SETD2, ARID3A, TGFBR2, ZFHX3, FOXO3, CD79A, EPHA7, SENP6, KRAS, SPECC1, KMT2D, APC, TBL1XR1, EXO1, UNC5C, PDK1, CTNNB1, MAGEC3, STRIP2, SETD1B, SAMD9, POSTN, CDK4, FBXO31, AKAP8, FANCA, CNTNAP5, AKT2, BLM, KMT2A, UNC5D, KDM2B, USP6, PIK3CA, NR3C1, LRRK1, IKZF2, DNMT3A, EBF1, ASXL1, NTRK1, DUSP9, JAK2, CNOT1, NFKB2, HIVEP2, CD36, NRAS, H2BC17, SOCS1, DSC3, SMAD2, ARID1A, EZH2, SF3B1, IRAK1, EP300, ESR1, PTEN, ABI3BP, H2BC11, KDM4C, PDCD1LG2, RET, IKZF1, GNE, HUWE1, DDX3X, DAXX, ATP6AP1, RASGEF1A, SYNE1, DNAH9, NFKBIA, NPM1, RRAGC, NOTCH1, TTC27, NTRK3, PTPRO, BAZ2B, BCL2, MYO1G, GNAI2, TCF4, BCL10, ARID2, STK11, ANKLE2, FOXP1, ETS1, CCND3, VHL, CHEK2, LRP1B, UBE2A, IKZF3, FOXO1, MAP4K1, FAT2, NF2, STAT6, TFAP4, ZNF608, LYN, SUFU, MKI67, PAX5, S1PR2, DSG4, MYOM2, MSH6, TRIM37, POU2F2, RB1, BTG2, NF1, CHEK1, PDGFRA, ATRX, UNC13B, JAK1, TP53, FBXW7, CUX1, DNAH5, KLHL6, BCL6, SPIB, RUNX1, AKAP12, MTMR8, CDK6, SMARCA1, SYK, PDGFRB, JAK3, IDH2, MAP2K2, PASD1, KDM6A, CIITA, ADAMTSL3, MSH2, BTG1, PDGFC, ROS1, PIK3R1, RFXAP, SMARCA4, MAP2K4, UGGT1, AR, CUL9, MEF2B, DPYD, HCK, RELN, FBXO11, CD79B, HMGB1, MTOR, BRSK1, TRAF3, SMO, H1-3, CD274, ACTB, FAT4, MED12L, PCLO, PAX8, DUSP2, MYD88, CPS1, ERBB2, H2AC16, IDH1, CCDC80, SRC, IRF8, ENTPD4, H2AC6, MPDZ, FHIT, SLITRK6, PIK3R2, MPL, SETBP1, FAS, XRCC5, TAF1, OFD1, CDH9, XBP1, H2BC21, SPEN, DTX1, CHD2, TSC2, MUC16, DIRAS3, WT1, DSEL, GRB2, PIK3CB, DDR2, FGFR3, MPEG1, KIT, BRWD3, MDM2, BRCA1, CDKN2B, PARD3, ABCA7, FGFR1, ID3, STK4, ARID1B, PRDM1, ETV6, BCL2L2, BCORL1, MITF, TYK2, XPO1, B2M, PCDH7, BRCA2, CTNNA1, BRD4, PDS5B, COL4A2, BCAS3, BCL11B, PMS1, H1-2, CDKN1B, TNFAIP3, ATR, CTSS, BRAF, SMAD4, BIRC3, ATP6V1B2, PIK3CD, PIM1, KMT2C, H2AC11, TTN, CALR, DNM2, CD58, IRF1, POT1, PASK, FBXO30, EZR, GNA13, FNDC1, FGFR4, GSK3B, TSC22D1, PARP1, CDK12, MAP2K1, ZFHX4, DCLRE1C, REL, MIB1, EGFR, TNFRSF14, CDKN2A, FANCD2, BCL2L10, PRDM16, TLL2, PTPN11, ABCC1, IRF4, GNB1, CCAR1, STAT3, HNF1B, KDR, H2AC17, TRAF2, MEN1, ECT2L, CAMTA1, CARD11, CD74, RHOA, KDM6B, CSMD3, KIF20B, CXCR4, OR6K3, AKT1

Column: advancesADV2022008355-suppl2.xlsx-S4-Unnamed_4
Caption: Click here for additional data file
Genes (12): IGH, BCL6, MYC, IGL, CIITA, TP63, BCL2, PAX5, PDCD1LG2, IGK, TBL1XR1, CD274

Column: advancesADV2022008355-suppl2.xlsx-S9-Unnamed_4
Caption: Click here for additional data file
Genes (5): IGL, STMP1, MYC, HERPUD1, IGK

Column: advancesADV2022008355-suppl2.xlsx-S9-Unnamed_5
Caption: Click here for additional data file
Genes (18): CHD8, OSBPL10, AHR, LZIC, IGH, KANK1, RABGAP1L, RPS19, ZNF318, SLC27A4, IRF8, EEF1A1, TESK2, VPS26C, ILDR1, BCOR, FIBP, ZFYVE28

Column: advancesADV2022008355-suppl2.xlsx-S11-Unnamed_3
Caption: Click here for additional data file
Genes (325): CAMTA1, MAP2K2, MALT1, NR3C1, MYC, FHIT, CDKN1B, ZFHX3, TSC22D1, KDM4C, ROS1, DDX3X, PRKCB, MPDZ, TLL2, CPS1, PDGFC, MAP4K1, RB1, AKT2, BCR, H2AC16, NCSTN, TSC2, B2M, STK11, REL, UBE2A, ALK, DNAH9, TNFAIP3, SYPL1, FGFR3, ECT2L, ETV6, CD70, DNAH5, SYK, MTMR8, NTRK1, FOXP1, ARID1B, PAX5, H2AC17, MYOM2, PIK3CB, DSEL, CTSS, EZR, DTX1, PCDH7, ID3, BRWD3, XPO1, EGFR, SETBP1, NOTCH2, FOXO1, FBXO30, SRC, BRCA2, RAPGEF1, PAX8, VPS13A, CCND3, IRAK1, TAF1, GSK3B, CTNNB1, TET2, SLC38A8, EPHA5, DPYD, H1-4, HDAC7, CHD2, PIK3R1, PASD1, ENTPD4, ETS1, MYD88, BCL11B, IKZF3, KDM6B, DUSP2, COL4A2, MIB1, H2BC11, KLF2, EPHA3, IRF1, BCAS3, PCLO, ATM, PARD3, FBXO31, HCK, PRDM1, DSG4, FGFR1, ANKLE2, BLM, POT1, CD79A, RELN, GNB1, H2BC12, HIVEP2, ATP6V1B2, SMARCA2, ERBB4, SYNE1, TBL1XR1, DNM2, CTCF, STAT3, ATR, SLITRK6, FANCD2, ACTB, CDH23, PTPN2, BCL6, PDS5B, BRD4, MSH2, H3C2, CNTNAP5, NSD2, TET1, FGFR4, PDGFRB, KIT, TP53, BRAF, CD79B, RFXAP, RAF1, KMT2C, SAMD9, RFX7, DCHS1, PIK3R2, JAK3, IKZF1, CHEK2, MYCN, EP300, TNFRSF14, UGGT1, MEN1, POSTN, ABCC1, TCF4, ZMYM3, PTPN11, CUX1, CXCR4, BRCA1, JAK1, TRIM37, SOCS1, MEF2B, ATRX, AR, PIK3CA, MET, ERBB2, CARD11, H2BC17, KRAS, PIK3CG, FAS, POU2F2, H2BC21, MITF, MAP2K1, EBF1, HLA-B, AURKB, CUL9, BCL11A, KMT2A, SENP6, TTN, CDK12, SMC1A, CCND2, CDC50A, ARID3A, PRKDC, TTC27, PMS1, BTG1, CD36, SF3B1, H2AC6, DNMT3A, PDGFRA, BCL7A, CD58, TYK2, PIM1, H1-3, MPL, MAP2K4, DUSP9, CDK4, EPHA7, ERBB3, ZNF608, BCORL1, SUFU, LRRN3, HUWE1, AKT1, BCL10, PASK, ARID2, BRSK1, SMARCB1, GNAI2, OR6K3, ABL2, BTG2, EZH2, LRRK1, UNC5D, ADAMTSL3, CDH1, IDH1, UNC5C, PIK3CD, CELSR2, KMT2D, AUTS2, NPM1, ABCA7, CDH9, NTRK3, STAT6, FBXW7, SMARCA4, SMARCA1, LYN, TRAF2, UNC13B, ESR1, XBP1, USP6, SPEN, KDM2B, CCAR1, MAGEC3, APC, LRP1B, FANCA, CIITA, DST, FAT2, MED12L, CD74, BIRC3, HNF1B, MSH6, FAT4, ZFHX4, KDR, BCL2, ARID1A, PTEN, DSC3, NFKB2, TGFBR2, NF1, AKAP12, GNA13, JAK2, NOTCH1, RHOA, SETD1B, ASXL1, RET, WT1, IRF4, IKZF2, FNDC1, SGK1, DCLRE1C, CSMD3, KLHL6, SETD2, PRDM16, AKAP8, IRF8, CREBBP, KDM6A, ABI3BP, NFKBIA, MTOR, CNOT1, EXO1, GRB2, RRAGC, BAZ2B, FBXO11, DDR2, CDKN2A, CCDC80, H2AC11, MKI67, HMGB1, RUNX1, DAXX, RASGEF1A, CHD1, OFD1, KLHL14, XRCC6, S1PR2, ATP6AP1, FOXO3, SMAD4, CEP112, H1-2

Column: advancesADV2022008355-suppl2.xlsx-S12-S12_Mutation_frequencies_per_cluster_highlighted_with_a_graded_green_colorscale_are_alteration_with_frequencies_between_0_15-1
Caption: Click here for additional data file
Genes (39): BTG1, HUWE1, LRP1B, SOCS1, SYNE1, ATP6V1B2, H1-4, EP300, FOXO1, TCF4, EBF1, ARID1A, DST, TAF1, TTN, PIM1, ZFHX4, RRAGC, BCL2, EZH2, PCLO, SMARCA4, GNA13, CARD11, MPDZ, TP53, DNAH9, IRF8, H1-2, TNFRSF14, CREBBP, STAT6, KMT2D, MEF2B, FAT4, ARID1B, DTX1, KMT2C, BCL7A
